Paper: PMC13490311
Source: Rummagene, which extracts columns of genes from supplementary tables. Genes are given as human symbols even where the study used another organism, and not in the table's order.

Column: v1.xml-TABLE_1-Gene
Genes (7): LDHA, SLC2A1, PKM, HK2, ECM1, GAPDH, IGF2BP3
